Source: Rummagene, which extracts columns of genes from supplementary tables. Genes are given as human symbols even where the study used another organism, and not in the table's order.

Genes (21): ABCD4, ALPL, CBS, CD320, CLYBL, CPS1, CUBN, DPEP1, FOLR3, FUT2, FUT6, HNF1A, MMAA, MMACHC, MMUT, MTHFR, MTR, NOX4, SLC17A3, TCN1, TCN2
Column: Data_Sheet_1.docx-0-Mapped_Gene; Data_Sheet_1.docx-2-Mapped_Gene
Caption: result, distinct SNPs without linkage disequilibrium (r2 < 0.01) were employed as the instruments (**Supplementary Table 1**)  Click here for additional data file

Paper: PMC9731309
